Paper: PMC11831232
Gene lists read by software from the paper's tables and supplementary files (Rummagene). Names were converted to human gene symbols, whatever the organism studied; row order is not kept.

Column: DataSheet1.docx-0-Gene
Genes (14): AFAP1L2, ARG2, CTLA4, CTSH, CTSW, ENTPD1, GPX1, HBB, HOMER2, LGMN, MAOA, NCAM1, STX3, TBX21
